Source: Rummagene, which extracts columns of genes from supplementary tables. Genes are given as human symbols even where the study used another organism, and not in the table's order.

Genes (6): IL2, IL10, IL6, IL17A, IL4, CCL2
Column: pathogens-12-01362.nxml--Cytokine
Caption: IFN-α, IFN-γ, TNF-α, IL-17A, and IL-10, and a negative correlation with IL-4 and IL-6 (**Table 3**)  Correlation between IL-2 serum concentration and the other cytokines/chemokines in DENV-infected patientsIFN-αIFN-γTNF-αIL-6IL-4IL-10IL-17AMCP-1

Genes (5): IL4, IL6, IL10, CCL2, IL17A
Column: pathogens-12-01362.nxml--IL-2_vs

Paper: PMC10675515
